Paper: PMC9292147
Gene lists read by software from the paper's tables and supplementary files (Rummagene). Names were converted to human gene symbols, whatever the organism studied; row order is not kept.

Column: HUMU-42-1443-s004.docx-0-Supp_Table_S3_Information_of_the_detected_variants_with_ACMG_variant_classification_criteria_1
Caption: de novo. The ACMG criteria applied for the identified variants were detailed in Table **S3**  Supporting information  Click here for additional data file
Genes (35): NLRP12, TOR1A, MARS1, INVS, DNAH11, MYH6, AQP5, VCP, ZEB2, NFU1, PRRT2, SCN9A, KRAS, IDH1, DSP, SCN5A, TBCK, TNNT2, RTEL1, LIG4, ECE1, COG4, PARN, ABCC2, PLCG2, AGL, ARX, APOE, CPS1, NBAS, CFTR, PHOX2B, G6PD, VWF, ACAT1
